Paper: PMC5266644
Gene lists read by software from the paper's tables and supplementary files (Rummagene). Names were converted to human gene symbols, whatever the organism studied; row order is not kept.

Column: nihms814519.nxml--Mutation; nihms814519.nxml--Gene_Locus
Caption: receiving a clinical genetic diagnosis during the course of the study (Figure 1 and **Table 2**)  Genetic analysis for the 22 families with genetic diagnosesLMNACOL6A3COL6A1RYR1VCPFLNCSMCHD1D4Z4CAPN3SGCGSGCAANO5GAALAMA2DMD
Genes (14): DMD ANO5 FLNC SGCG VCP SMCHD1 SGCA CAPN3 LAMA2 RYR1 GAA COL6A1 LMNA COL6A3
